Gene lists read by software from the paper's tables and supplementary files (Rummagene). Names were converted to human gene symbols, whatever the organism studied; row order is not kept.

Genes (37): DLL1, IL11, IKZF1, IL5, SPI1, CXCL1, LIF, IL15, PPBP, FGF1, TXLNA, MDK, IL17A, FLT3LG, CDH2, IL7, IL21, IL4, CX3CL1, CCL26, IDO1, ANGPT1, CSF3, CXCL14, GFI1, CTNNB1, SPP1, FOSB, TCF3, JAG2, JAG1, IL9, IGF2, RUNX1, TPO, CSF2, CXCL12
Column: v1.xml-Table_1-Gene

Genes (21): FGF1, IL9, CTNNB1, CCL26, CSF2, TXLNA, TPO, GFI1, CXCL12, CDH2, JAG1, IL4, JAG2, RUNX1, FOSB, TCF3, IL17A, CX3CL1, CXCL14, LIF, IL7
Column: v1.xml-Table_2-Gene

Paper: PMC5390328
